Paper: PMC3032702
Source: Rummagene, which extracts columns of genes from supplementary tables. Genes are given as human symbols even where the study used another organism, and not in the table's order.

Column: 1471-2164-12-44.nxml--Unnamed_2
Caption: in this strain comprised a subset of transcripts belonging to the Ub-proteasome pathway (Table **4**)  Expression profiling studies of fission yeast with DNA microarrays - S. pombe Functional Genomics Lab http://www.sanger.ac.uk/PostGenomics/S_pombe/-: modulation of genes belonging to the ubiquitin-proteasome pathwayHumanPLAAUBCUBE2J2-NSFL1CUCHL3PSMD8PSMD3
Genes (18): ATG7, NEDD4, PLAA, PSMA8, PSMB4, PSMC5, PSMC6, SENP8, UBE2J2, UBE2K, UBE4B, UBR2, UCHL3, USP14, USP22, USP45, USP7, VPS18

Column: 1471-2164-12-44.nxml--Unnamed_3
Genes (7): NSFL1C, PLAA, PSMD3, PSMD8, UBC, UBE2J2, UCHL3
